Paper: PMC8599967
Gene lists read by software from the paper's tables and supplementary files (Rummagene). Names were converted to human gene symbols, whatever the organism studied; row order is not kept.

Column: Table4.docx-0-SOURCE_GENE_ID; Table4.docx-0-Name
Caption: Click here for additional data file
Genes (87): ANKRD13C, ARCN1, ARHGAP32, ATM, BTBD10, CARF, CEP128, CEP192, CHST15, CLASP1, CNTROB, CPT2, CREB3L2, CRIM1, DAP3, DGKH, EIF4G3, EML6, ETS1, FAM13B, FOXP1, GSK3B, HDLBP, HERC4, HNRNPUL1, HPS4, IFNGR2, IL13RA1, ITGA8, ITPR2, KANSL1, KATNAL1, KIDINS220, LYN, MAML3, MANBA, MED13L, MED4, MEF2A, MID1, MLYCD, MRS2, MYH10, MYO1F, N4BP2L2, NFATC1, NXPE3, ORC4, PALB2, PCNX2, PDE5A, PDE8A, PHLDB2, PICALM, PLEKHM3, PPFIA1, PTGR1, PTPN9, QDPR, RASSF8, RHOF, RNF149, RUFY2, SANBR, SCAF4, SCAMP1, SH2B3, SH3GLB1, SLF1, SOS2, ST7L, SYNE1, TANC1, TBCE, TEX2, TEX9, TMBIM4, TMEM67, USP1, VEGFC, VPS8, XPO1, XRRA1, ZC3H7B, ZDBF2, ZMYND8, ZNF609

Column: Table3.docx-0-mRNAGeneID
Caption: Click here for additional data file
Genes (351): A2M, ABHD16B, ACAT2, ACKR2, ACOXL, ACSF2, ADAM17, ADGRE5, ADGRV1, ADORA2A, AGPAT4, ALDH1A3, ALKBH6, ALLC, ANKRD12, APBB2, ARHGAP10, ARHGDIA, ARHGEF26, ARHGEF39, ARL15, ARMC5, ARMC7, ARMCX5, ARMCX5-GPRASP2, ASPRV1, ATF7IP2, ATOSA, ATP13A3, ATXN2L, AVL9, BABAM2, BACH1, BAZ1A, BCAT1, BCL2, BCL2L11, BDNF, BICD1, BICDL2, BLID, BOLA2, BPTF, BTNL2, C15orf61, C17orf75, CACNA1C, CAVIN2, CCDC107, CCDC180, CCDC200, CCDC83, CCDC91, CCL27, CCNY, CCT5, CD164L2, CEBPA, CEBPZ, CEBPZOS, CEMIP, CERCAM, CFAP70, CHST11, CHSY3, CKAP4, CKB, CKMT2, CLASP1, CLDN20, CLIP3, CMC2, COBLL1, COG7, COPB2, COQ7, CREB3L2, CRLF3, CSTF3, CTDSPL, CTNND1, CYP1B1, CYP4V2, CYP8B1, CYSTM1, DARS2, DCDC2C, DDTL, DPYD, DYNLL2, EHD4, EOLA1, ERAP1, ERBB4, ERP29, FAM151B, FAM53B, FBH1, FBXO11, FBXO34, FKBP4, FRMD4A, FRMD4B, GALNT10, GARS1, GNG7, GPR3, GPRASP1, GPRASP2, GPRC5D, GRAMD2B, GRIK1, GSK3A, HAND2, HAPSTR1, HDAC4, HEBP1, HERPUD2, HEXD, HIVEP2, ID2, IKBKB, IL11RA, IL15RA, IL34, ILF3, IMMT, INO80, IPO9, IQCH, IRF2BPL, ITFG2, ITGA6, ITGA9, ITGB2, KALRN, KCMF1, KCND3, KCNMA1, KCNRG, KDM8, KIFC3, KLF3, KRABD1, LDLRAD4, LEF1, LIN7C, LOC124902436, LOC730098, LOXL1, LPCAT2, LPP, LRATD2, LRRK1, LRRK2, LSM5, LYN, MAGI2, MAMDC2, MAML2, MAP3K5, MARCHF1, MARK3, MBP, MDFIC2, MED13, METTL9, MFAP3, MIA2, MIF4GD, MMP25, MPHOSPH9, MRPS16, MRTFB, MSRB3, MTHFD1L, MTMR2, MTSS2, MUC20, MVD, MYOCD, NAA15, NAV1, NBPF19, NDUFV2, NDUFV3, NEDD4L, NFIA, NFIB, NIFK, NIPBL, NLRC3, NMNAT3, NODAL, NOTCH2NLC, NPIPB12, NR2F2, NSD3, NT5C, NUF2, NUP153, NUTM2B, OGFRL1, PAFAH1B2, PAPLN, PAX8, PCBP1, PCDH10, PCDH7, PCGF5, PCSK6, PDPK1, PECAM1, PFKP, PID1, PITPNC1, PITRM1, PKP4, PLAAT3, PMP22, PMVK, PNO1, POU5F1B, POU6F1, PPFIA2, PPP3R1, PRKACB, PRKAR1B, PRPF18, PRSS51, RAB1A, RAB33B, RACK1, RASGRF2, RASSF8, RBM33, RBM47, RBP1, RBP2, RBPMS, RC3H2, RCAN2, REST, REV3L, RFPL1, RFPL2, RGS5, RHOF, RNF144A, RNF212, RNGTT, RSAD1, RTL1, RUNX1, SATB1, SCMH1, SEC14L1, SETD1B, SGCA, SLC15A4, SLC25A19, SLC30A6, SLC39A1, SLC45A4, SLC5A4, SLC7A2, SLC7A6, SLC7A6OS, SLC9A3, SLX1B, SLX9, SMUG1, SNAI3, SPATA31G1, SPINT1, SPRED2, SPTBN5, SRGAP1, STIM1, SUCLA2, SULT1A4, SYNE4, TAOK3, TBC1D5, TBL1XR1, TBXAS1, TCF20, TCF7L2, TCP11L1, TFAP2A, TFB1M, TM9SF4, TMEFF2, TMEM220, TMEM238L, TMEM43, TOB1, TPD52L2, TPST1, TRABD2B, TRAF3IP2, TRIM13, TRIM52, TRMT61A, TSBP1, TSC22D1, TSHR, TSLIG2, TTC28, TTN, UBAC2, UBQLN1, UBR5, UBXN6, UGCG, ULK2, UPB1, VIM, VMP1, VPS45, VTI1A, WASF2, WDR4, WWOX, XKR6, XPC, XRN2, XYLT1, YWHAH, ZBED3, ZBTB11, ZBTB37, ZCCHC9, ZDHHC14, ZFHX3, ZFYVE16, ZKSCAN2, ZNF205, ZNF207, ZNF208, ZNF213, ZNF254, ZNF365, ZNF366, ZNF404, ZNF662, ZNF667, ZNF726, ZSCAN16, ZSCAN2, ZYX

Column: Table3.docx-0-mRNAGeneName
Caption: Click here for additional data file
Genes (350): A2M, ABHD16B, ACAT2, ACKR2, ACOXL, ACSF2, ADAM17, ADGRE5, ADGRV1, ADORA2A, AGPAT4, ALDH1A3, ALKBH6, ALLC, ANKRD12, APBB2, ARHGAP10, ARHGDIA, ARHGEF26, ARHGEF39, ARL15, ARMC5, ARMC7, ARMCX5, ARMCX5-GPRASP2, ASPRV1, ATF7IP2, ATOSA, ATP13A3, ATXN2L, AVL9, BABAM2, BACH1, BAZ1A, BCAT1, BCL2, BCL2L11, BDNF, BICD1, BICDL2, BLID, BOLA2, BOLA2-SMG1P6, BPTF, BTNL2, C15orf61, C17orf75, CACNA1C, CAVIN2, CCDC107, CCDC180, CCDC200, CCDC83, CCDC91, CCL27, CCNY, CCT5, CD164L2, CEBPA, CEBPZ, CEBPZOS, CEMIP, CERCAM, CFAP70, CHST11, CHSY3, CKAP4, CKB, CKMT2, CLASP1, CLDN20, CLIP3, CMC2, COBLL1, COG7, COPB2, COQ7, CREB3L2, CRLF3, CSTF3, CTDSPL, CTNND1, CYP1B1, CYP4V2, CYP8B1, CYSTM1, DARS2, DCDC2C, DDTL, DPYD, DYNLL2, EHD4, EOLA1, ERAP1, ERBB4, ERP29, FAM151B, FAM53B, FBH1, FBXO11, FBXO34, FKBP4, FRMD4A, FRMD4B, GALNT10, GNG7, GPR3, GPRASP1, GPRASP2, GPRC5D, GRAMD2B, GRIK1, GSK3A, HAND2, HAPSTR1, HDAC4, HEBP1, HERPUD2, HEXD, HIVEP2, ID2, IKBKB, IL11RA, IL15RA, IL34, ILF3, IMMT, INO80, IPO9, IQCH, IRF2BPL, ITFG2, ITGA6, ITGA9, ITGB2, KALRN, KCMF1, KCND3, KCNMA1, KCNRG, KDM8, KIFC3, KLF3, KRABD1, LDLRAD4, LEF1, LIN7C, LOXL1, LPCAT2, LPP, LRATD2, LRRK1, LRRK2, LSM5, LYN, MAGI2, MAMDC2, MAML2, MAP3K5, MARCHF1, MARK3, MBP, MDFIC2, MED13, METTL9, MFAP3, MIA2, MIF4GD, MMP25, MPHOSPH9, MRPS16, MRTFB, MSRB3, MTHFD1L, MTMR2, MTSS2, MUC20, MVD, MYOCD, NAA15, NAV1, NBPF19, NDUFV2, NDUFV3, NEDD4L, NFIA, NFIB, NIFK, NIPBL, NLRC3, NMNAT3, NODAL, NPIPB12, NR2F2, NSD3, NT5C, NUF2, NUP153, NUTM2B, OGFRL1, PAFAH1B2, PAPLN, PAX8, PCBP1, PCDH10, PCDH7, PCGF5, PCSK6, PDPK1, PECAM1, PFKP, PID1, PITPNC1, PITRM1, PKP4, PLAAT3, PMP22, PMVK, PNO1, POU5F1B, PPFIA2, PPIAL4C, PPP3R1, PRKACB, PRKAR1B, PRPF18, PRRC2B, PRSS51, RAB1A, RAB33B, RACK1, RASGRF2, RASSF8, RBM33, RBM47, RBP1, RBP2, RBPMS, RC3H2, RCAN2, REST, REV3L, RFPL1, RFPL2, RGS5, RHOF, RNF144A, RNF212, RNGTT, RSAD1, RTL1, RUNX1, SATB1, SCMH1, SEC14L1, SETD1B, SGCA, SLC15A4, SLC25A19, SLC30A6, SLC39A1, SLC45A4, SLC5A4, SLC7A2, SLC7A6, SLC7A6OS, SLC9A3, SLX1B, SLX9, SMUG1, SNAI3, SOD2, SPATA31G1, SPINT1, SPRED2, SPTBN5, SRGAP1, STIM1, SUCLA2, SULT1A4, SYNE4, TAOK3, TBC1D5, TBL1XR1, TBXAS1, TCF20, TCF7L2, TCP11L1, TFAP2A, TFB1M, TM9SF4, TMEFF2, TMEM220, TMEM238L, TMEM43, TOB1, TPD52L2, TPST1, TRABD2B, TRAF3IP2, TRIM13, TRIM52, TRMT61A, TSBP1, TSC22D1, TSHR, TSLIG2, TTC28, TTN, UBAC2, UBQLN1, UBR5, UBXN6, UGCG, ULK2, UPB1, VIM, VMP1, VPS45, VTI1A, WASF2, WDR4, WWOX, XKR6, XPC, XRN2, XYLT1, YWHAH, ZBED3, ZBTB11, ZBTB37, ZCCHC9, ZDHHC14, ZFHX3, ZFYVE16, ZKSCAN2, ZNF205, ZNF207, ZNF208, ZNF213, ZNF254, ZNF365, ZNF366, ZNF404, ZNF662, ZNF667, ZNF726, ZSCAN16, ZSCAN2, ZYX

Column: Table7.docx-0-Gene_name
Caption: Click here for additional data file
Genes (5): CD5L, CEMIP, CKB, S100A12, SH3GLB1
